Paper: PMC11773786
Gene lists read by software from the paper's tables and supplementary files (Rummagene). Names were converted to human gene symbols, whatever the organism studied; row order is not kept.

Column: 12904_2025_1661_MOESM2_ESM.docx-0-Search_on_Cinahl
Genes (19): FAU, HTR1E, PSMD1, RPS13, RPS15, RPS16, RPS17, RPS18, RPS19, RPS20, RPS21, RPS23, RPS24, RPS25, RPS26, RPS27, RPS28, RPS29, RPS5
